Paper: PMC11532835
Source: Rummagene, which extracts columns of genes from supplementary tables. Genes are given as human symbols even where the study used another organism, and not in the table's order.

Column: main.nxml-Table_4-Groups
Genes (5): BAG6, C6orf47, CLIC1, GPANK1, PRB3
